Source: Rummagene, which extracts columns of genes from supplementary tables. Genes are given as human symbols even where the study used another organism, and not in the table's order.

Genes (16): ACAD11, ACADM, ACOX1, ACOX2, ACSL1, BAX, CCNA2, CCNB1, CCNE1, CDK4, CDKN1A, FADS2, GAPDH, HMGCR, KITLG, RPS6
Column: mmc1.docx-0-Primer_Name

Paper: PMC10925923
